Paper: PMC2423197
Source: Rummagene, which extracts columns of genes from supplementary tables. Genes are given as human symbols even where the study used another organism, and not in the table's order.

Column: 1471-2164-9-239-S2.xls-Sheet1-gene_symbol
Caption: this procedure, a total of 110 clusters were obtained for signature development [Additional file **2a**]  Additional file 2Probe clusters. (a) Full annotated gene list of all clusters (probe clusters; "pclust") used for classifier development after preliminary clustering and filtering on the separate dataset of 137 samples. (b) Full annotated gene list of probe clusters (pclust) used in final classifier and global model  Click here for file
Genes (908): ABAT ABCA12 ABCA8 ABI3BP ACTA2 ADA2 ADAM10 ADAM12 ADAMDEC1 ADAMTS1 ADAMTS5 ADCY7 ADGRF5 ADGRL4 ADH1B ADIPOQ ADNP ADRA2A AEBP1 AFF3 AGR3 AKAP12 AMOTL1 ANGPTL1 ANGPTL2 ANK2 ANLN ANOS1 ANTXR1 ANXA8 AOC3 AP1G1 APBB1IP APOBEC3G APOC1 APOE ARF1 ARFGEF1 ARHGAP15 ARMC1 ASPM ASPN ATAD2 ATP6AP2 ATP6V1A ATP6V1C1 ATP8B1 AURKA AURKB AXL AZIN1 B4GALT1 BBOF1 BBOX1 BCL11A BCL11B BIRC3 BIRC5 BOC BRIP1 BST2 BTN3A2 BTN3A3 BTRC BUB1 BUB1B C1QA C1QB C1QC C1QTNF5 C1R C1S C3 C5AR1 CA12 CACNA1D CALM2 CALU CANX CAPG CAPN6 CASC3 CASP1 CAV1 CAVIN2 CCL15 CCL19 CCL5 CCN4 CCNA2 CCNB1 CCNB2 CCNE1 CCNE2 CCNL1 CCR2 CCR7 CD14 CD163 CD2 CD27 CD274 CD36 CD37 CD3D CD48 CD52 CD53 CD74 CD79A CD86 CD8A CD99 CDC20 CDC7 CDCA3 CDCA5 CDCA7 CDH11 CDH5 CDK12 CDK6 CDKN3 CDO1 CEBPG CELSR1 CENPA CENPF CENPK CENPM CENPN CENPU CEP55 CFD CFH CFHR1 CHST6 CIDEA CIDEC CILP CKS1B CKS2 CLCA2 CLDN5 CLEC11A CLEC2B CLEC3B CLEC7A CLIC4 CLMP CLPTM1 CNN1 CNRIP1 COL10A1 COL11A1 COL12A1 COL14A1 COL16A1 COL1A1 COL1A2 COL3A1 COL5A1 COL5A2 COL6A1 COL6A2 COL6A3 COL8A1 COL8A2 COMP COQ6 CORO1A COTL1 CPEB2 CPVL CPXM1 CRYAB CSAD CSAG2 CSE1L CSF2RB CSRP1 CST7 CTHRC1 CTNND1 CTPS1 CTSB CTSC CTSK CTSL CTSS CX3CL1 CXCL10 CXCL11 CXCL12 CXCL9 CYB5A CYBA CYBB CYBRD1 CYTIP DAB2 DACT1 DCN DCTD DDX39A DEK DEPDC1 DEPDC1B DGAT2 DHCR24 DHTKD1 DKK3 DLC1 DLGAP5 DLK1 DMXL1 DNALI1 DNM3 DOCK11 DOCK2 DOCK8 DPYD DPYSL3 DSC3 DSCC1 DSE DSG3 DST DTX3L DTX4 DUSP1 DYNC1H1 E2F3 E2F7 EBF1 ECM2 ECRG4 EDNRA EFEMP2 EFHC1 EGR1 ELF5 ELK3 ELN ELOC EMCN EMILIN1 EMILIN2 EMP3 ENO1 ENTREP1 ENY2 EOMES EPAS1 EPSTI1 ERBB2 ESR1 ETV1 EVI2A EVI2B EXOSC9 EZH2 F13A1 FABP4 FABP7 FAM13B FAM171A1 FANK1 FAP FBLN1 FBLN2 FBN1 FBXL20 FCER1G FCGR1A FCGR2B FCGR3B FCRL3 FCRL5 FEN1 FERMT3 FGL2 FHL1 FKBP1A FN1 FNDC1 FOLR1 FOS FOSB FOXA1 FOXC1 FOXM1 FPR3 FRMD6 FSTL1 FTL FXYD1 FYB1 G0S2 GABRP GALNT2 GAS7 GATA3 GBP1 GBP5 GDAP1L1 GDI2 GGH GIMAP2 GIMAP4 GIMAP6 GIMAP7 GINS2 GJB2 GLIS2 GMFG GNG11 GNG2 GNLY GNS GPAM GPD1 GPI GPM6B GPNMB GPR160 GPR171 GPR65 GPT2 GPX1 GPX3 GRB7 GRP GSTM3 GSTO2 GTPBP4 GTSE1 GUK1 GULP1 GYG2 GZMA GZMB GZMK H1-2 H1-4 H2AC8 H2AX H2AZ1 H2BC12 H2BC12L H2BC9 H3C10 H3C4 H4C8 HAVCR2 HCK HCLS1 HCST HELLS HERC5 HERC6 HLA-B HLA-C HLA-DMA HLA-DMB HLA-DPA1 HLA-DPB1 HLA-DQA1 HLA-DQB1 HLA-DRA HLA-DRB1 HLA-DRB4 HLA-DRB5 HLA-E HLA-F HLA-G HMCN1 HMGA1 HMGB2 HMMR HMOX1 HSPA14 HTRA1 ICAM1 ID4 IDO1 IDUA IER2 IFI27 IFI30 IFI35 IFI44 IFI44L IFI6 IFIH1 IFIT1 IFIT2 IFIT3 IFIT5 IGF1 IGFBP6 IGL IGLL1 IGSF6 IKZF1 IL10RA IL1R1 IL2RB IL2RG IL32 IL6 IL6ST IL7R INHBA IRF1 IRF7 IRF8 IRF9 ISG15 ISLR ISM1 ITGA4 ITGB2 ITGB5 ITGBL1 ITIH5 ITK JADE2 JAK3 JAM2 JAM3 JUN JUNB KCTD12 KDELR1 KDM4B KIAA0232 KIF11 KIF13B KIF14 KIF15 KIF1B KIF20A KIF23 KIF2C KIF4A KIF9 KIT KLHL6 KLHL7 KMO KNL1 KPNA2 KRT14 KRT15 KRT17 KRT5 KRT6B LAMA2 LAMA4 LAMB1 LAMB3 LAMC1 LAMC2 LAMP3 LAMP5 LAPTM5 LASP1 LATS2 LCK LCP1 LCP2 LDB2 LEP LGALS1 LGALS2 LGALS3BP LGMN LHFPL6 LILRB1 LIPA LIPE LMNB1 LMOD1 LOXL1 LOXL2 LPL LPXN LRIG1 LRIG3 LRP8 LRRC15 LRRC17 LRRFIP1 LSR LTB LTBP2 LTN1 LUM LY96 LYZ LZTFL1 MAD2L1 MAGEA12 MAGEA3 MAGEA6 MAGED2 MAMDC2 MAML2 MAP3K4 MAPKAPK2 MASTL MATN2 MAZ MBD6 MCM10 MCM4 MCM6 MCM7 MED1 MED24 MEIS2 MELK MEOX1 MEOX2 MFAP2 MFAP5 MGA MIA MID1 MIEN1 MKI67 MME MMP11 MMP2 MMP7 MN1 MND1 MNDA MRC1 MRPL13 MRPL15 MRPS12 MRPS28 MS4A1 MS4A4A MS4A6A MSR1 MT1E MT1F MT1G MT1H MT1X MT2A MTDH MTFR1 MTFR2 MTHFD2 MX1 MX2 MYB MYBL1 MYH11 MYL9 MYLK N4BP2L2 NAIP NAP1L3 NAT1 NCF2 NCF4 NDC80 NDN NDRG2 NEK2 NFAT5 NFATC2 NID1 NID2 NKG7 NLRC3 NLRC5 NME5 NNMT NOX4 NPL NR4A1 NRDC NTN4 NUAK1 NUDCD1 NUDT12 NUDT5 NUF2 NUP205 NUP62 NUP88 NUSAP1 OAS1 OAS2 OAS3 OGN OGT OLFML2B OLFML3 OMD ORC4 OXTR P4HB P4HTM PAICS PARD6B PARP12 PARP14 PARP9 PBK PCBP2 PCDH18 PCDH7 PCGF2 PCK1 PCLAF PCNA PCOLCE PCSK5 PDGFA PDGFD PDGFRA PDGFRL PDIA6 PEX2 PGAP3 PGM5 PGRMC1 PIK3AP1 PIK3CD PIP4K2B PKD2 PKP4 PLA2G4A PLA2G7 PLAC8 PLAC9 PLD3 PLEK PLEKHF2 PLIN1 PLIN4 PLN PLPP1 PLPP4 PLSCR1 PLSCR4 PLXNC1 PM20D2 PMP22 PNPT1 POLR2K POSTN POU2AF1 PPARG PPP1R14C PRC1 PRICKLE1 PRICKLE2 PRKAR1A PRKCB PRKDC PRP4K PRRX1 PSAT1 PSMB10 PSMB3 PSMB4 PSMB8 PSMB9 PSMD12 PSMD3 PTGDS PTGER4 PTGFRN PTGS2 PTPN21 PTPRB PTPRC PTTG1 RAB11A RAB14 RAB1A RAB27B RABEP1 RAC2 RACGAP1 RAD21 RAD51AP1 RALGPS2 RARRES2 RASEF RASSF4 RASSF5 RBM17 RBM39 RBM6 RBMS3 RBP4 RECK REEP1 REEP5 REEP6 RELN RGMA RHOJ RIGI RIPOR2 RNASE6 ROPN1 RPL23 RPS11 RRM2 RSAD2 RSF1 RSRP1 RTP4 RUNDC1 RUNX1T1 RUNX2 S100A2 S100A4 S100A7 S100A7A S100A8 S100A9 S100B SACK1D SAMD9 SAMD9L SAMHD1 SAMSN1 SCHIP1 SCNN1A SCUBE2 SELE SELENOT SELL SEMA4D SEMA5A SEPHS1 SERBP1 SERPINB9 SERPINF1 SERPING1 SERPINH1 SF1 SFRP1 SFRP2 SFRP4 SGO2 SH2D1A SH3BGRL3 SH3D19 SHC4 SIDT1 SKA2 SKP1 SKP2 SLAMF7 SLAMF8 SLC22A5 SLC25A32 SLC27A6 SLC2A3 SLC39A6 SLC6A14 SLC7A5 SLIT2 SMC2 SMC3 SMIM3 SMN1 SNRPD1 SNX2 SNX20 SOCS3 SORCS2 SOSTDC1 SOX10 SOX7 SOX8 SP110 SPARC SPARCL1 SPEN SPOCK1 SPOCK2 SPON1 SPON2 SPRY2 SRCIN1 SRPK1 SRPX SRPX2 SRSF11 SRSF5 STAMBPL1 STARD3 STAT1 STC2 STMN1 SULF1 SUSD3 SYNCRIP SYNE3 SYNM TAGAP TAGLN TAGLN2 TAP1 TAP2 TCEAL7 TCF4 TCF7L1 TFEC TGFA TGFB1I1 TGFB3 TGFBR2 TGS1 THBS2 THEMIS2 THY1 TIMM50 TIMP2 TK1 TMC4 TMED2 TMEM200A TMEM230 TMEM25 TMEM9B TMPO TMTC1 TMX1 TNFAIP3 TNFAIP6 TNFRSF17 TNFSF13B TNS1 TNXB TOP2A TP63 TPM2 TPX2 TRA TRA2A TRAM1 TRB TRD TREM2 TRIM22 TRIM29 TRIP12 TRIP13 TSHZ2 TSPAN3 TTK TYMS TYROBP UBD UBE2B UBE2C UBE2L6 UBE2S UBE2T UBE2V2 UBN1 UCK2 UGT8 UHRF1 UVSSA VAMP3 VAV3 VCAM1 VCAN VEGFD VGLL1 VRK1 VSIG4 VWF WARS1 WDR19 WFS1 WIF1 WIPF1 WIPF2 XAF1 XBP1 XCL1 YAP1 YTHDC2 YWHAE ZCCHC24 ZDHHC3 ZFP36 ZFPM2 ZIC1 ZNF367 ZNF423 ZWINT

Column: 1471-2164-9-239-S3.xls-Sheet1-gene_symbol
Caption: to assess the performance of the classifier. These demographics are shown in [Additional file **3**]  Additional file 3Independent validation datasets characteristics. Summary of patient and tumor characteristics of the four independent validation sets  Click here for file
Genes (166): ABCA8 ABI3BP ADGRF5 ADGRL4 ADRA2A AKAP12 ANGPTL1 ANK2 ANLN ASPM ATAD2 AURKA AURKB BBOF1 BIRC5 BRIP1 BUB1 BUB1B C3 CCNA2 CCNB1 CCNB2 CCNE2 CDC20 CDC7 CDCA3 CDCA5 CDH5 CDKN3 CENPA CENPF CENPK CENPM CENPU CEP55 CKS2 CNRIP1 COL14A1 COL16A1 COQ6 CSE1L CYBRD1 DDX39A DEPDC1 DEPDC1B DLC1 DLGAP5 DNM3 DOCK8 DSCC1 DUSP1 E2F3 E2F7 EBF1 ECM2 EGR1 ELK3 EMCN EPAS1 EXOSC9 EZH2 FEN1 FOS FOSB FOXM1 FRMD6 GINS2 GNG11 GNG2 GTSE1 H2AX H2AZ1 HELLS HMGA1 HMGB2 HMMR IER2 IGF1 JUN JUNB KCTD12 KIF11 KIF13B KIF14 KIF15 KIF20A KIF23 KIF2C KIF4A KNL1 LAMA2 LMNB1 MAD2L1 MCM10 MCM6 MELK MEOX1 MEOX2 MKI67 MND1 MTHFD2 MYBL1 NDC80 NDN NEK2 NFATC2 NR4A1 NTN4 NUF2 NUSAP1 OGN PAICS PBK PCLAF PCNA PDGFD PGM5 PLAC9 PLSCR4 PMP22 PRC1 PRICKLE2 PTGER4 PTGS2 PTPN21 PTPRB PTTG1 RACGAP1 RAD51AP1 RASSF5 RBMS3 RECK RRM2 RUNX1T1 SACK1D SERPINB9 SGO2 SH3D19 SKP2 SLIT2 SPARCL1 STAMBPL1 STMN1 SYNE3 TGFBR2 TK1 TMEM25 TMPO TNS1 TOP2A TPX2 TRIP13 TTK TYMS UBE2C UBE2S UBE2T UHRF1 VRK1 VWF ZCCHC24 ZDHHC3 ZFP36 ZNF367 ZNF423 ZWINT
